Paper: PMC9185981
Source: Rummagene, which extracts columns of genes from supplementary tables. Genes are given as human symbols even where the study used another organism, and not in the table's order.

Column: 12935_2022_Article_2626.nxml--Id
Caption: tumors and normal tissues were analyzed with R algorithm and showed in Additional file **1**  Univariate COX proportional hazards regression analysis of HGsCELSR3SH2D2ARELTMYO9BKCNN4UNC5BRSRP1SIX1OTOGLAPLNRFLNBTCF4NEAT1PVT1MALAT1SNHG1AC016876.2hsa-miR-130b-3phsa-miR-200b-3phsa-miR-204-5phsa-miR-21-5phsa-miR-590-3p
Genes (12): APLN, CELSR3, KCNN4, MYO9B, OTOGL, RELT, RFLNB, RSRP1, SH2D2A, SIX1, TCF4, UNC5B
